Paper: PMC12175351
Gene lists read by software from the paper's tables and supplementary files (Rummagene). Names were converted to human gene symbols, whatever the organism studied; row order is not kept.

Column: v1.xml-Table_1-NearestCoding_Geneto_SNP
Genes (8): SHANK3, RASGRP3, TIGD6, APOE, PBX3, CYRIA, MALSU1, TAMM41
